Paper: PMC2672968
Source: Rummagene, which extracts columns of genes from supplementary tables. Genes are given as human symbols even where the study used another organism, and not in the table's order.

Column: v1.xml-Table_1-Gene
Genes (5): COL6A3, INHBA, CCN2, COL12A1, TRIB1
